Paper: PMC8853512
Gene lists read by software from the paper's tables and supplementary files (Rummagene). Names were converted to human gene symbols, whatever the organism studied; row order is not kept.

Column: pone.0263621.s002.DOCX-1-Genes
Caption: participants and showed that they were from all regions of Thailand (S1 Table in **S2 File**)  This file contains S1-S4 Tables.(DOCX)  Click here for additional data file
Genes (51): CYP26A1 CYP2E1 CYP2R1 SULT1A1 CYP1A1 CFTR UGT2B17 SLCO2B1 IFNL3 CYP2A13 CYP4F2 SLC15A2 CYP2B6 CYP3A4 NAT2 CYP3A7 G6PD VKORC1 NAT1 POR CYP3A5 CYP1B1 GSTP1 UGT2B15 UGT1A1 UGT1A4 CYP2W1 TPMT SLCO1B1 SLC22A2 CYP3A43 GSTM1 RYR1 CYP2C8 UGT2B7 CACNA1S CYP2C9 CYP2S1 CYP4B1 DPYD CYP2A6 CYP19A1 CYP2J2 SLCO1B3 CYP2C19 NUDT15 CYP2F1 CYP2D6 CYP1A2 GSTT1 TBXAS1
